Paper: PMC6710413
Gene lists read by software from the paper's tables and supplementary files (Rummagene). Names were converted to human gene symbols, whatever the organism studied; row order is not kept.

Column: pi-2019-04-14.nxml--Cytokines
Caption: **Table 1**  Bias, 95% limits of agreement, repeatability coefficient, and intraclass correlation coefficient for 14-day repeated cytokine level (pg/mL) measurements in 20 healthy controlsIL-1βIL-2IL-4IL-5IL-6IL-7IL-8IL-10IL-12IL-13IL-17G-CSFGM-CSFIFN-γMCP-1MIP-1βTNF-α
Genes (9): IL13, IL6, IL17A, IL4, CCL2, IL7, IL10, IL2, IL5
